Gene lists read by software from the paper's tables and supplementary files (Rummagene). Names were converted to human gene symbols, whatever the organism studied; row order is not kept.

Genes (17): SQLE NSDHL AACS CETP APOLD1 FDFT1 HMGCR CYP8B1 LSS MVK CYP7A1 DHCR24 FDPS CYP51A1 MSMO1 DHCR7 APOC3
Column: animals-13-01868.pdf-2-Unnamed_1

Paper: PMC10251945
